Paper: PMC12191159
Source: Rummagene, which extracts columns of genes from supplementary tables. Genes are given as human symbols even where the study used another organism, and not in the table's order.

Column: biomolecules-15-00803.nxml-Table_A1-Gene_Symbol
Genes (227): SEMA3E FMC1 CD36 TM4SF4 SMAD6 CAVIN2 PPP1R14A GPC3 CAV1 ABI3BP PGC MFAP4 CES1 PDK4 CLDN18 STOM MAMDC2 LAMP3 HBA1 GAS1 CD52 SHROOM4 TCF21 ENPP2 GNG11 EDNRB S100A8 VSIG4 MME C11orf96 HNRNPU DMC1 MIGA1 GKN2 PTGR2 ADAMTS1 GPIHBP1 SOCS2 SPARCL1 COA8 DTWD2 CA2 LYVE1 CXCL12 PLA2G1B MMP9 MAGT1 DPT COL1A1 HSD17B7 ZNF69 CLDN5 ZNF14 MCMDC2 VWF LAD1 SLPI SPINK1 FABP4 IL17RD CRABP2 TIMP3 PYCR1 METTL21A INMT ZNF483 ITM2A SLC2A1 MARCO PI16 FHL1 JAM2 CMKLR2 SOSTDC1 TMEM100 FBLN1 DDX51 FAM110D PECAM1 DENR ITLN1 MBTD1 CYYR1 OCIAD1 YRDC SCGB1A1 FEZ1 SCGB3A2 TEK FCN1 CCBE1 PROM2 HBB ECRG4 SFTPA1 ADIRF SRGN CLEC14A SFN MCEMP1 PODXL2 FCGBP COX7A1 CAV2 EEF1A2 ADH1B PEBP4 FABP5 TNNC1 CLEC3B RASIP1 DCN EID2B EFEMP1 EPAS1 HIGD1B BLZF1 SDCBP HOXA5 TOP2A CPB2 ADH1A RASL12 FKBP14 LRRFIP1 FPR1 AQP4 ZNF577 ACTG2 SELENOP ANOS1 USP49 CHRNA5 ACKR1 POFUT1 ALPP ZNF394 GRK5 FMO2 TSC22D1 PGM5 CRTAC1 CD300LG RAMP3 SFTPC ID3 SLC35E1 SFTPD S100A4 CRYAB N4BP2 GSDMB CLIC5 ZNF682 TRIM13 TMEM17 CCL14 FCN3 PLAC9 CEACAM5 MS4A7 HBA2 SPOCK2 SEZ6L2 GCNT3 GYPC ABCA8 CST1 LDB2 SSTR2 SRPX CEACAM1 SPP1 CEP19 CD93 TAGLN WDR74 WIF1 TNFSF15 PCOLCE2 IL6 MT1M CAPN8 CD34 DUSP19 ITLN2 IL33 SPMIP6 SGPP2 BCHE EXO5 CALCRL AGER TDP1 COMP TPSAB1 PTGDS CDH5 TSPAN7 MMP11 C7 FAM107A PRG4 NLRP8 MGP CYP4B1 FOSB CA4 STX11 LMOD3 SOX18 CFD PLPP3 SPDEF KLF4 SERINC2 MDK MMRN1 SVEP1 RGCC CPA3 MAL XRCC2 HYPK DNASE1L3 WNT3A HYAL1
